Paper: PMC13718587
Source: Rummagene, which extracts columns of genes from supplementary tables. Genes are given as human symbols even where the study used another organism, and not in the table's order.

Column: BNEO_NEO-2026-001174-mmc1.pdf-0-Genes_2
Genes (23): PIK3CA PML MYH11 PIK3CD POT1 NFKB2 PDGFRA MAPK1 POLE PPM1D KMT2A KDM6A PLCG2 MAP2K1 PLCG1 JAK2 PDGFRB NOTCH1 NOTCH2 MPL MTOR MALT1 KLHL6

Column: BNEO_NEO-2026-001174-mmc1.pdf-11-Unnamed_0
Genes (7): JAK2 SF3B1 IDH1 IDH2 ASXL1 TET2 SRSF2

Column: BNEO_NEO-2026-001174-mmc1.pdf-12-TET2
Genes (33): RAD21 IDH2 ASXL1 SRSF2 EP300 NRAS SETBP1 SF3B1 IDH1 GNAS ZRSR2 JAK2 U2AF1 KRAS SH2B3 CBL CEBPA TP53 CSF3R PPM1D PHF6 EZH2 ETNK1 ARID1A STAG2 BRAF RUNX1 ETV6 KIT MPL NF1 FBXW7 BCOR
